Paper: PMC5977543
Gene lists read by software from the paper's tables and supplementary files (Rummagene). Names were converted to human gene symbols, whatever the organism studied; row order is not kept.

Column: 13287_2018_895_MOESM1_ESM.docx-0-Name
Caption: 30 s for 40 cycles. The oligonucleotide primer sequences are presented in Additional file **1**  Table S1. qRT-PCR primer and miRNA RT primer sequences (DOCX 19 kb)
Genes (7): BAX, BBC3, BCL2, GAPDH, KLF4, MCL1, VEGFA
